Source: Rummagene, which extracts columns of genes from supplementary tables. Genes are given as human symbols even where the study used another organism, and not in the table's order.

Genes (15): RASGRP1, RGS1, PTPRC, SIGLEC6, SYNGR1, DEF6, CD226, TCN1, UBAC2, PCNX3, TERT, TCF7, CCL22, GTF2I, IL12B
Column: nihms747721.nxml--Gene
Caption: Supplementary Tables 1–3. To increase statistical power, we included 3669 out-of-study KR controls (Supplementary **Table 1**)  Meta-analysis results for novel and suggestive loci associated with SLE in Asian cohortsHC490 cases,493 controlsP valueGTF2IDEF6IL12BTCF7TERTCD226PCNXL3RASGRP1SYNGR1SIGLEC6ATG16L2-FCHSD2MYNN-LRRC34CCL22UBAC2PTPRCRGS1

Genes (8): UBAC2, PTPRC, FCHSD2, LRRC34, ATG16L2, RGS1, CCL22, MYNN
Column: NIHMS747721-supplement-2.xlsx-ST4-Unnamed_4
Caption: (HC) and Malaysian Chinese (MC), and identified 578 associated regions (P<5×10−3) (Supplementary Fig. 1, **Supplementary Tables 1–3**)

Genes (9): CD226, SIGLEC6, SIPA1, SYNGR1, PCNX3, ZNF76, DEF6, TERT, SCUBE3
Column: NIHMS747721-supplement-2.xlsx-ST8-Unnamed_6
Caption: (HC) and Malaysian Chinese (MC), and identified 578 associated regions (P<5×10−3) (Supplementary Fig. 1, **Supplementary Tables 1–3**)

Genes (54): PARVB, APOBEC3F, ARHGEF1, RPL3, EED, AKAP6, DPY19L1, IRX4, DPP6, APOBEC3H, HMGA1, SLC12A7, ZNF76, SYNGR1, SIGLEC6, COL5A1, VDAC1, RPL10A, SRRM4, DEFB103A, INAFM1, IPO5, PRAMEF20, CXXC5, MAP3K11, NF1, LPCAT1, CCDC102B, RNF10, DEF6, SIPA1, HLA-C, TRIO, PCNX3, WDR74, CD226, PPARD, PNPLA6, ZDHHC11, NKAIN2, RTN4R, SNX32, FANCE, EYS, SKP1, FAM120A, GNAT2, RELA, GTF2I, ATXN2L, GTF2IRD1, KAT5, ERC2, TCF7
Column: NIHMS747721-supplement-2.xlsx-ST8-Unnamed_8
Caption: (HC) and Malaysian Chinese (MC), and identified 578 associated regions (P<5×10−3) (Supplementary Fig. 1, **Supplementary Tables 1–3**)

Genes (28): SIGLEC6, GTF2I, SYNGR1, SIPA1, ZNF76, PCNX3, TERT, RELA, SCUBE3, SIGLEC5, RCC1L, PPP2CA, PPARD, GTF2IRD1, DEF6, SIGLEC12, TCF7, TCP11, KAT5, RASGRP1, MAP3K11, AP5B1, RPL3, IL12B, DOK6, ANKS1A, SKP1, CD226
Column: NIHMS747721-supplement-2.xlsx-ST_5-Unnamed_5
Caption: (HC) and Malaysian Chinese (MC), and identified 578 associated regions (P<5×10−3) (Supplementary Fig. 1, **Supplementary Tables 1–3**)

Genes (509): TULP2, ZNF160, UBE2M, INAFM1, COXFA4L3, PXT1, ZNF324, TMEM62, TYRO3, ZFAND3, NECTIN2, RPS10, LENG8, AFF4, KLK13, C19orf73, VRK3, G3BP1, FBXO46, KCNK4, FOSB, PPFIA3, SOX30, PPP1R15A, PHTF2, FCAR, CACNG7, SLC22A5, CCDC146, NUCB1, UNC5CL, THG1L, C6orf89, EIF3J, LAIR1, BRD9, BEST1, SERPINB8, DTX2, SIGLEC12, CGB8, PTTG1, ZNF551, WWC1, GABRB2, GEMIN7, ASPDH, C5orf15, ADM5, KIFC1, TEAD3, CDCA5, MACROH2A1, TCP11, ZNF473, SIGLEC14, RNF145, PTOV1, CDAN1, POR, PNKP, ZNF586, OPA3, KIR3DL1, SEC24A, TXNDC15, TBC1D17, KCNE3, PRPF31, PVR, ZNF525, IRF1, KCTD20, FUT2, CCDC61, ZNF548, MOGAT2, ELSPBP1, SIGLEC11, PPP6R1, HSPBP1, CAPN1, MDGA1, NCF1, FPR1, INO80, ZNF583, ATL3, CLDN4, DAAM2, GOLGA8B, ZNF701, RPL10A, CCDC167, ZNF296, ZNF547, LRRC32, TMEM160, ZIM3, CDC42SE2, VPS52, TMEM60, FGF21, PLAAT5, ZNF584, GP6, MDH2, DHDH, BNIP5, ZNF550, CABP2, NANOS2, EHD2, B3GALT4, BAK1, IL12B, SLC9A3, CD226, BLOC1S3, ZNF480, MAPKBP1, LILRA4, ZNF347, MAMSTR, KCNK7, LRRC4B, SLC26A8, MFAP3, VPS18, GTF2IRD2B, ZNF471, LIM2, ZNF808, TRPC7, EHD1, KCNA7, DPRX, WDR74, SBK2, GARIN3, MTMR10, XTBD1, LENG9, RING1, ZIM2, MGA, ZNF446, POLR1G, LILRB2, TOMM40, SERPINB3, ZNF320, CNOT8, ATOX1, ATP9B, ACTC1, GSAP, ALDH16A1, NLRP13, SKP1, CPT1C, C11orf86, ZBTB22, CGB5, AP2A1, SYMPK, ZNF417, RDH13, GLRA1, LILRB3, RMDN3, PHF1, TIMD4, SAYSD1, HAVCR1, SPACA6, TFPT, TRIM73, NKPD1, NLRP11, FPR3, DEF6, CLASRP, ZNF211, CGB2, CCL26, IL3, IL9, ZNF350, CLPTM1L, ZNF776, ZNF784, VPS39, TMEM190, SYT12, SYT5, PAK1, NDUFS6, SULT2A1, JADE2, USP29, ZNF814, YWHAG, SACK1E, UQCRQ, SCUBE3, SLU7, CYB5A, SIGLECL1, HSPB1, NUDT3, ISOC1, FOSL1, TAPBP, CXCL14, SDHA, SNRPC, EMC7, SLC30A4, KLK14, BTBD9, ZNF613, NEU3, VSTM1, MARK2, ZNF329, KIR3DL3, ZNF787, NEUROG1, SNRNP70, ZNF274, VN1R4, UBE2S, SMIM29, ZNF549, CLDND2, NCR1, SNX32, IZUMO2, SAR1B, GOLM2, DUXA, LRRN4CL, EPS8L1, C1QTNF2, CYFIP2, SRPK1, NUDCD2, U2AF2, BRMS1, STK38, HMGA1, ZNF667, ERCC1, ETFB, KLK15, ZNF766, CATSPER2, SGCD, PNMA8B, KLC3, SLC6A16, FKBP6, ZNF175, RPS18, BSPH1, ZNF419, ZNF524, ZCCHC10, QPCTL, PAK6, IL5, KDSR, FUZ, PNPLA1, ZNF600, WDR46, ZNF83, ZNF579, NLRP4, PPP1CA, GABRA1, SLC17A7, PANK3, TMEM217, KLHL3, KCNJ14, NPAS1, ZNF528, MYPOP, SLCO2B1, STYXL1, COL11A2, BAX, RNF8, MAPK14, VSIG10L, CKMT1A, KLK12, ITPR3, MLXIPL, NLRP8, LIG1, CTDSPL2, MRGPRF, CTSW, SSC5D, CAPN3, BBC3, PPP1R14D, ZSCAN5B, CHRM5, ZNF761, VN1R2, CCNG1, RUVBL2, MUS81, FADD, RCC1L, NMUR2, MAP3K7CL, PPM1N, SIGLEC6, SAP30L, FPR2, PPARD, LYRM7, TCIRG1, TRPM4, ARHGAP35, ZSCAN1, UBXN1, KLK6, PRRG2, CKMT1B, RASGRP1, DAXX, ARHGAP11A, PRKD2, ZNF765, KLK10, FAM89B, C2CD3, OIP5, VASP, KCNK5, CHSY3, CHMP2A, MOCS1, TM7SF2, RPS6KA4, CMTR1, TGFBI, SIX5, ZSCAN5A, ZNF114, FGL2, ERCC2, ZNF331, KCNC3, LCMT2, UBE2B, TAB1, CCDC32, ZNF324B, GEMIN5, RAD50, HSPA4, GOLGA8A, PTPRH, ILRUN, HAND1, PIH1D1, RASIP1, ZNF432, SLC22A4, ZNF805, LILRB1, GLO1, PPIL1, NUSAP1, FGD2, GLP1R, FAM114A2, TMEM86B, CLINT1, CRX, HSD17B14, FABP6, ZNF460, NAT14, TMC4, HRC, PPP1R2B, ZNF665, LAIR2, RAPGEF6, SYNGR1, RPUSD2, ODAD1, SLC27A5, APOC1, TRIM28, GDPD5, PTGIR, SOCS6, KIF6, SPG11, UBLCP1, FKBP5, RSBN1L, FIBP, DDX46, TMEM223, CUTA, C5orf24, ARMC12, MAGI2, SIGLEC5, KDELR1, FLRT1, CEACAM16, ZNF264, ZNF8, ITK, FNDC9, AP2S1, SHROOM1, GYS1, PPP2CA, PRKCG, FAXDC2, ZNF841, KLK11, DMPK, ZNF749, NSUN5, SSC4D, TBL2, LECT2, BLTP3A, RHBDD2, C5AR1, AFG2B, CASTOR2, PIM1, COA4, IP6K3, TTC1, PTPN12, SMAD5, CHP1, ZNF444, RELB, BCL2L12, CEACAM18, BRPF3, SULT2B1, ZBTB45, ZSCAN22, VPS37D, DHCR7, VPS4B, BCL7B, VDAC1, MED7, FANCE, SIGLEC16, PDLIM4, TIFAB, ZNF76, RARS1, CATSPER3, ANKS1A, RAD9A, TNNT1, BCAT2, ACP4, CTU1, TSEN34, LEMD2, ZSCAN4, CA11, HNRNPA0, RTF1, C19orf18, SRRM3, ZNF468, NLRP9, ACRBP, CLIP2, CNOT3, ZNF836, CBLC, IRF3, CLEC11A, ELN, NOP10, MRPL22, GARIN5A, HMMR, ZNF813, GALR1, BCL3, ATG2A, GTF2IRD1, GABRG2, CALM3, SIPA1
Column: NIHMS747721-supplement-2.xlsx-ST9-Unnamed_11
Caption: (HC) and Malaysian Chinese (MC), and identified 578 associated regions (P<5×10−3) (Supplementary Fig. 1, **Supplementary Tables 1–3**)

Genes (29): WDFY4, FCRL5, HIP1, IKZF1, TNFAIP3, PRKCB, UBE2E3, TNFSF4, STAT4, FCGR2B, IRF8, SNRPC, SLC15A4, IRAK1, BACH2, PTTG1, BANK1, RASGRP3, CSK, LBH, PHRF1, CLEC16A, JAZF1, BLK, IL4, UBE2L3, ETS1, NCF2, TNIP1
Column: NIHMS747721-supplement-2.xlsx-ST10-Unnamed_5
Caption: (HC) and Malaysian Chinese (MC), and identified 578 associated regions (P<5×10−3) (Supplementary Fig. 1, **Supplementary Tables 1–3**)

Genes (17): HIP1, DEF6, TNIP1, ANXA6, RNASEH2C, RASGRP3, TNFAIP3, PCNX3, SIGLEC6, GPX3, ANKS1A, IRF5, SLC15A4, STAT4, TNFSF4, SIGLEC14, IKZF1
Column: NIHMS747721-supplement-2.xlsx-ST11-Unnamed_3
Caption: (HC) and Malaysian Chinese (MC), and identified 578 associated regions (P<5×10−3) (Supplementary Fig. 1, **Supplementary Tables 1–3**)

Genes (15): CCL17, MYNN, ATG16L2, PDE2A, ACTRT3, CX3CL1, FCHSD2, STARD10, RGS1, UBAC2, PTPRC, CIAPIN1, LRRC34, ATP6V1G3, CCL22
Column: NIHMS747721-supplement-2.xlsx-ST_13-Unnamed_5
Caption: (HC) and Malaysian Chinese (MC), and identified 578 associated regions (P<5×10−3) (Supplementary Fig. 1, **Supplementary Tables 1–3**)

Genes (21): PHRF1, TMEM39A, NMNAT2, TNPO3, WDFY4, XKR6, HLA-DQA1, IRF5, BLK, LYN, YDJC, ITGAM, STAT4, TNXB, BLTP3A, TNFAIP3, BANK1, TYK2, UBE2L3, HLA-DRA, MECP2
Column: NIHMS747721-supplement-2.xlsx-ST14-Unnamed_4
Caption: (HC) and Malaysian Chinese (MC), and identified 578 associated regions (P<5×10−3) (Supplementary Fig. 1, **Supplementary Tables 1–3**)

Genes (6): SLC15A4, TMEM39A, BANK1, CD80, CLEC16A, ARHGAP31
Column: NIHMS747721-supplement-2.xlsx-ST15-Unnamed_5
Caption: (HC) and Malaysian Chinese (MC), and identified 578 associated regions (P<5×10−3) (Supplementary Fig. 1, **Supplementary Tables 1–3**)

Genes (9): DEF6, TCF7, RASGRP1, SIGLEC6, IL12B, CD226, GTF2I, TERT, SYNGR1
Column: NIHMS747721-supplement-2.xlsx-ST16-Unnamed_3
Caption: (HC) and Malaysian Chinese (MC), and identified 578 associated regions (P<5×10−3) (Supplementary Fig. 1, **Supplementary Tables 1–3**)

Genes (10): GTF2I, TERT, RASGRP1, IL12B, SIGLEC6, CD226, DEF6, SYNGR1, PCNX3, TCF7
Column: NIHMS747721-supplement-2.xlsx-ST17-Unnamed_7
Caption: (HC) and Malaysian Chinese (MC), and identified 578 associated regions (P<5×10−3) (Supplementary Fig. 1, **Supplementary Tables 1–3**)

Genes (41): BLK, IL4, IKZF1, PHRF1, GTF2I, CD226, TNIP1, FCRL5, UBE2L3, TNFSF4, SNRPC, IRAK1, SYNGR1, ETS1, PRKCB, IL12B, DEF6, HLA-DPA1, NCF2, BACH2, HIP1, BANK1, SIGLEC6, UBE2E3, TCF7, CLEC16A, RASGRP3, TERT, PTTG1, CSK, IRF8, STAT4, JAZF1, WDFY4, SLC15A4, HLA-DRA, RASGRP1, FCGR2B, LBH, TNFAIP3, PCNX3
Column: NIHMS747721-supplement-2.xlsx-ST24-Unnamed_3; NIHMS747721-supplement-2.xlsx-ST25-Unnamed_3
Caption: (HC) and Malaysian Chinese (MC), and identified 578 associated regions (P<5×10−3) (Supplementary Fig. 1, **Supplementary Tables 1–3**)

Genes (39): SIGLEC6, WDFY4, FCRL5, IL12B, CSK, JAZF1, BACH2, FCGR2B, IL4, RASGRP1, UBE2E3, IKZF1, TNFAIP3, BANK1, CD226, HIP1, TNIP1, NCF2, DEF6, IRF8, ETS1, LBH, TCF7, STAT4, PHRF1, SLC15A4, TNFSF4, BLK, IRAK1, PTTG1, GTF2I, TERT, CLEC16A, PCNX3, UBE2L3, SNRPC, PRKCB, RASGRP3, SYNGR1
Column: NIHMS747721-supplement-2.xlsx-ST26-Unnamed_3
Caption: (HC) and Malaysian Chinese (MC), and identified 578 associated regions (P<5×10−3) (Supplementary Fig. 1, **Supplementary Tables 1–3**)

Genes (21): MYNN, LRRC34, TCF7, FCHSD2, DEF6, PPARD, IL12B, RGS1, TERT, PTPRC, PCNX3, RASGRP1, CD226, ACTRT3, SIGLEC6, CCL22, UBAC2, ZNF76, SYNGR1, SCUBE3, ATG16L2
Column: NIHMS747721-supplement-2.xlsx-ST27-Unnamed_3
Caption: (HC) and Malaysian Chinese (MC), and identified 578 associated regions (P<5×10−3) (Supplementary Fig. 1, **Supplementary Tables 1–3**)

Genes (18): CD226, GTF2I, RASGRP1, ATG16L2, MYNN, UBAC2, SIGLEC6, RGS1, TCF7, SYNGR1, TERT, IL12B, LRRC34, DEF6, FCHSD2, PTPRC, CCL22, PCNX3
Column: NIHMS747721-supplement-2.xlsx-ST28-Unnamed_3
Caption: (HC) and Malaysian Chinese (MC), and identified 578 associated regions (P<5×10−3) (Supplementary Fig. 1, **Supplementary Tables 1–3**)

Paper: PMC4767573
